Gene lists read by software from the paper's tables and supplementary files (Rummagene). Names were converted to human gene symbols, whatever the organism studied; row order is not kept.

Genes (7): CFTR, DDHD1, DEFB126, KRAS, NCOR2, RBMX, TP53
Column: cmar-11-9469.nxml--Gene
Caption: analyses were performed. There were 8 genes with somatic mutation/variants at a frequency ≥20% (**Table 3**)  High-Frequency Mutations And PD-L1 ExpressionP-ValueaCFTRCRIPAKDDHD1DEFB126KRASNCOR2RBMXTP53

Paper: PMC6844199
